Paper: PMC6748586
Source: Rummagene, which extracts columns of genes from supplementary tables. Genes are given as human symbols even where the study used another organism, and not in the table's order.

Column: yrer-24-1595332.nxml--Gene_name
Caption: stress. In addition, ‘oxygen transport’ was also detected among the BP GO terms. Furthermore, **Table 2**  List of proteins with LCMT1-specific regulated proteins in H2O2-treated cells, which can be linked to oxygen transportHBZHBG2HBG1HBDHBB
Genes (5): HBG1 HBB HBG2 HBD HBZ

Column: YRER_A_1595332_SM9791.docx-0-Differentially_expressed_protein
Caption: Supplemental Material
Genes (24): SNX2 MCM10 NF1 HBZ VCX ROBO2 VCY H1-10 EPS15 MCM8 LASP1 HBG2 VCX2 VCX3A DHX29 HBB GTSE1 NEK3 TWF1 VCX3B HBG1 BRD4 BAG2 HBD

Column: YRER_A_1595332_SM9791.docx-0-Differential_phosphorylated_protein
Caption: Supplemental Material
Genes (27): BCR ASAP1 TAF1 RBBP6 GSK3B DDX3X BRCA2 APC MED1 C2CD3 ACAT1 RBP2 MRE11 DTL NIPBL DOCK9 CHD2 UTP3 TOP2A EHD1 NCOA6 ATR RAD9A ATAD5 MTOR CIP2A HNRNPK
